Source: Rummagene, which extracts columns of genes from supplementary tables. Genes are given as human symbols even where the study used another organism, and not in the table's order.

Genes (555): ABCA8 ABCA9 ABCB8 ABHD6 ACAA2 ACACB ACAD10 ACAD11 ACADS ACADVL ACAT2 ACOT8 ACP2 ACSL5 ACSL6 ACSM3 ACSM6 ACTB ADAP1 ADAP2 ADH5 ADHFE1 ADO AFF3 AFF4 AGBL3 AGER AKR1B10 AKT1 AKT3 ALB ALDH16A1 AMBRA1 AMIGO3 ANKRD44 APOH ARG1 ARHGAP9 ARL2BP ARMS2 AS3MT ASAH1 ASIC1 ATG13 ATG4C ATG4D ATG7 ATP12A ATP4A ATP4B ATP5MK ATP6V0A1 ATP6V0A2 ATP6V0D1 ATP6V1B2 ATP6V1G2 ATXN2 ATXN7 AUH BABAM2 BAD BAG5 BCKDK BCL2 BCL2L11 BCL2L2 BCL2L2-PABPN1 BCS1L BDNF BFSP1 BHMT BLOC1S2 BMF BNIP3L BOLA1 BRCA1 BTD BTN2A2 BUD23 C15orf40 C1orf167 CANX CAPN1 CATSPER2 CAVIN1 CBR4 CCDC51 CDK5RAP3 CDK7 CDKN2A CDRT4 CEACAM19 CEBPA CENPA CEP68 CERT1 CFL1 CHDH CHLSN CHP1 CHST4 CIAPIN1 CISD2 CKMT1B CLIC1 CLIC4 CLPB COASY COG8 COMT COQ8A CORO7 CORO7-PAM16 COX14 COX19 COX5A CPNE2 CPS1 CPT1A CREB1 CRY1 CRY2 CRYAB CSE1L CSNK2B CTSA CTSB CYP11A1 CYP11B2 DCAKD DCPS DGAT2 DHODH DHX30 DIABLO DIMT1 DLAT DLST DMGDH DMPK DNAJA3 DNAJC27 DNAJC30 DNAJC5 DNM2 DNM3 DOK7 DPEP2 DPYSL2 DUS2 DYNC2H1 EEF1G EEFSEC ELMOD3 ELN EML6 ERAP2 ERCC1 EYA2 FADS1 FADS2 FAHD2A FAM110B FARS2 FASN FEN1 FGFR1OP2 FIBP FKBPL FLOT1 FLOT2 FLRT1 FN1 FOXO3 FOXRED1 FTH1 FZD9 GAL3ST3 GBF1 GCK GCKR GJA1 GLRX2 GLYAT GLYCTK GML GMPPB GNB2 GPAM GPANK1 GPAT2 GPD1 GPER1 GPN1 GPR137 GSK3B GSS GSTM1 GSTM2 GSTM4 GSTO1 GTF2H4 GTPBP10 GUK1 HAGH HARS1 HAX1 HEMK1 HEYL HFE HIBADH HIP1R HK1 HLA-DQA1 HLCS HMBS HNF4A HOXB7 HOXB9 HP HPR HS1BP3 HSD17B4 HSPA1A HSPA1L HSPA5 HTT IBA57 ICA1L IDE IDNK IFIH1 ILF3 IMMP1L IQCN ITGAM ITGB5 JMJD7 JMJD7-PLA2G4B KANK2 KBTBD4 KIF2A KYAT1 KYAT3 L2HGDH LACTB LACTB2 LAMC1 LAMP1 LETMD1 LMNA LMO3 LNPEP LRP4 LRPPRC LRRC57 LYPLAL1 MACROD1 MAFF MAP2K1 MAPK1 MAPK10 MAPK3 MAPK8IP1 MAPT MARCHF5 MARK2 MCCD1 MCUB MED23 MED24 MEOX1 MGST1 MICU1 MIX23 MLH1 MLXIP MMAA MMAB MPDU1 MPHOSPH9 MPP2 MPV17 MPV17L MPV17L2 MRPL10 MRPL11 MRPL20 MRPL21 MRPL33 MRPL35 MRPS12 MRPS27 MSL1 MSRA MT3 MTARC1 MTCH2 MTFP1 MTHFR MTRFR MTUS1 MUS81 MYG1 MYH10 NACC2 NARS2 NBR1 NCOR2 NDUFA13 NDUFA7 NDUFAF6 NDUFAF7 NDUFS3 NF1 NFS1 NFU1 NIPSNAP1 NIPSNAP2 NIPSNAP3A NIPSNAP3B NME6 NMT1 NNT NOP14 NOS3 NOX4 NPC1 NPHP3 NRP1 NT5DC2 NTHL1 NUCB2 NUDT2 NUDT9 NVL OCIAD1 ODAD2 OGA OGDH OPA3 OTUB1 PACRG PALLD PARL PARP9 PBRM1 PC PCCB PCMTD2 PDF PDHB PDP2 PEMT PGAM5 PGS1 PHB1 PIGC PINX1 PLA2G4B PLA2G6 PLA2R1 PLEC PLEKHJ1 PMPCA PNKD PNPLA3 PNPO PNPT1 POLG2 POLR1G PON1 PON3 POR PPARG PPIB PPL PPM1E PPP1R11 PPP1R13B PPP3CA PRELID3B PREPL PRKAR2B PRKCE PRR5L PRSS35 PRUNE1 PSEN1 PSMB9 PSMD14 PSTK PTEN PTPN11 PVR PXMP2 PXMP4 RAB11B RAB11FIP5 RAB1A RAB1B RAB3D RAF1 RALGAPA1 RASSF8 RBKS RBX1 RHBDL2 RHBDL3 RHOA RHOC RIPK3 RMC1 RMDN3 RNF115 RNF123 RNF144B RNF5 RPLP0 RPS27L RPS6KB1 RTKN2 RTRAF SARDH SARM1 SARS2 SAT2 SCUBE2 SFXN2 SGIP1 SHBG SHMT1 SLC12A4 SLC16A1 SLC22A2 SLC22A5 SLC25A12 SLC25A20 SLC25A26 SLC25A29 SLC25A35 SLC25A37 SLC25A42 SLC25A45 SLC2A4 SLC30A10 SLC30A8 SLC35F6 SLC39A13 SLC39A8 SLC4A1 SLC7A1 SLC8A1 SLC9B2 SMG9 SNAP23 SNX15 SNX21 SNX22 SOX15 SOX7 SPATA20 SPATA2L SRR SRRM5 STARD3 STAT3 STRC SUGCT SUOX SURF1 SYNE2 SYNJ2BP SYNJ2BP-COX16 TANC2 TANGO2 TAP1 TARS2 TCIRG1 TEFM TERT TGDS TGIF2-RAB5IF TH THAP9 THOP1 THRA TIMM44 TKT TMBIM1 TMBIM4 TMEM176A TMEM258 TMEM70 TNNT3 TOMM22 TOMM40 TOP1MT TOP3A TP53 TP53INP1 TP63 TRABD TRAF3 TRAP1 TRIM31 TRIM39 TRIM39-RPP21 TRIT1 TRMT61B TRMU TSFM TSHZ3 TTC27 TTC28 TTLL4 TUBA1C TUBB TVP23C TVP23C-CDRT4 TXNL4B UBE3B ULK4 UQCC1 UQCC5 UQCR10 VAMP8 VARS1 VARS2 VEGFA VIM VMA12 VRK2 VTN WDR70 WDR72 WDR81 WDR82 WIPI1 WRN XKR9 XPNPEP3 YIPF2 YJEFN3 YKT6 ZCCHC24 ZFHX3 ZMIZ2 ZNF142 ZNF19 ZNF223 ZNF428 ZNF512 ZNF875 ZZEF1
Column: Table2.xlsx-CAD-Overlapped_Gene; Table2.xlsx-CVD-Overlapped_Gene; Table2.xlsx-HBP-Overlapped_Gene; Table2.xlsx-Chol-Overlapped_Gene; Table2.xlsx-DBP-Overlapped_Gene; and 4 more

Paper: PMC11385366
